Gene lists read by software from the paper's tables and supplementary files (Rummagene). Names were converted to human gene symbols, whatever the organism studied; row order is not kept.

Genes (7): CXCL10, CXCL8, HBEGF, HGF, IL6, TNF, VEGFA
Column: v1.xml-Table_2-Variable

Paper: PMC13600983
